Paper: PMC3962840
Source: Rummagene, which extracts columns of genes from supplementary tables. Genes are given as human symbols even where the study used another organism, and not in the table's order.

Column: v1.xml-TABLE_I-Gene_symbol
Genes (34): ROR1 SLC25A10 GPR3 RAB26 ANGPT1 IFIT3 RRM2 CCDC80 CDT1 HSPA2 ISG15 PTPN13 E2F2 VASN MYB HES4 IFIT2 PKN3 ENO2 FOXD2 IGFBP4 RRAGD PDZD4 RASSF7 ACOT4 CCN5 H2AC18 MAP3K14 THBS2 LRP1 ITGA11 PLPP3 CCN2 MX1

Column: v1.xml-TABLE_III-Symbol
Genes (94): ENPP2 CBX2 MAP3K14 ZNF14 ASF1B PAPPA CFB ALPK2 ENO2 SCRG1 ADM2 HBA1 GABBR2 DHRS2 PTPN13 THBS2 ITGA11 PDGFRL COL11A1 CHAF1B TMEM119 PLAAT4 MYB EFEMP1 DKK1 GREM1 H1-2 NPNT ITPKA HSPA2 C1QL1 ATAD2 RRAGD DLC1 FBN1 HERC6 IFIT3 GLS MX1 LHX2 RRM2 CCN2 COL12A1 CCDC3 IFI44 H2AC20 PCLAF BST2 COL16A1 CCDC80 STC2 VASN HES4 THBS1 CCN5 CDC45 ISG15 ID1 OAS2 CLDN5 CERS1 RAD51AP1 HERC5 DACT1 IFI27 CDCA5 CNIH2 TRIB3 SFRP2 ACTR10 DTL HMOX1 INHBE DDIT3 XIRP1 IFI6 PCDH18 PLPP3 COL8A1 TSC22D3 SERPINE1 H2BC11 H2AC18 SLIT3 UNG OASL IFIT2 CDT1 HOXC8 CACNG1 ZC3HAV1 ACKR3 E2F2 SLC6A9

Column: v1.xml-TABLE_IV-Pathway_and_gene
Genes (35): ISG15 CDT1 SERPINE1 MAP3K14 PLPP3 ENO2 CCN2 GPR3 RRAGD ACOT4 HES4 MYB ANGPT1 FOXD2 HSPA2 RASSF7 CCN5 CCDC80 IGFBP4 ROR1 LRP1 SLC25A10 PTPN13 THBS2 MX1 IFIT3 VASN RRM2 H2AC18 PDZD4 ITGA11 RAB26 E2F2 IFIT2 PKN3
